Gene lists read by software from the paper's tables and supplementary files (Rummagene). Names were converted to human gene symbols, whatever the organism studied; row order is not kept.

Genes (212): NUMA1, IGF2R, FOXP4, SRC, KMT2A, NOTCH2, BRAF, PDGFRB, GATA3, TGFBR2, ACVR2A, NF2, IGF1R, GATA2, ERG, PDGFRA, MITF, AFF1, TP53, XRCC2, ETS1, NSD2, CBL, ERBB3, PLEKHG5, WRN, KAT6A, PIK3C2B, MARK1, SMUG1, PIK3R2, CILK1, PMS1, RARA, CDH11, AKAP9, PBRM1, PRKAR1A, REL, ITGA9, FGFR3, BLNK, ITGA10, CSMD3, ABL2, NUP214, TFE3, SUFU, DAXX, NCOA2, MBD1, ARID1A, JAK3, TGM7, LRP1B, TPR, GNAS, MET, MSH6, EGFR, CEBPA, HNF1A, FANCG, ERCC4, SGK1, DPYD, NOTCH1, FLT3, UGT1A1, BLM, TRIP11, MYH9, BCL6, PTPRT, ADGRL3, IRS2, NTRK3, PALB2, TAF1, NRAS, JAK2, PIK3CG, ERCC2, SAMD9, FLT4, PML, PTCH1, MN1, KDM6A, NUP98, KNL1, NTRK1, XPO1, ATM, ERBB2, G6PD, MSH2, BCL2, AR, MLH1, BUB1B, PTEN, TRIM24, SMAD4, APC, NFKB1, IKBKB, ARNT, IL7R, TRIM33, UBR5, STK36, EPHB6, EZH2, NCOA1, EP300, DST, CREB1, SMARCA4, FANCD2, AXL, FGFR2, SOCS1, EPHA7, MLLT10, FN1, CRBN, KDM5C, AKT1, ADGRA2, EP400, DICER1, PRKDC, CRTC1, MUTYH, MPL, TET1, POT1, ADAMTS20, NLRP1, DDR2, ROS1, CREBBP, PER1, ERBB4, KAT6B, RAF1, CHEK2, KRAS, CSF1R, AFF3, MYCL, COL1A1, ZNF521, RAD50, DNMT3A, MCL1, ZNF384, MMP2, FBXW7, TCF7L2, PIM1, RECQL4, FH, PAX5, ERCC1, AMER1, CD79B, SETD2, MTR, AURKC, CHEK1, NSD1, PARP1, PKHD1, BCL11B, PAK3, BCL9, TSC2, KEAP1, IDH2, ASXL1, TNK2, KDR, ESR1, NOTCH4, LTK, MAGI1, SMARCB1, FOXO1, CDH2, CDH5, MAML2, TNFRSF14, RET, CTNNB1, CDH1, ALK, EXT2, BTK, SYNE1, THBS1, RNF213, FGFR4, FZR1, TSHR, CARD11, TRRAP, TSC1, TAF1L, RPS6KA2, MTOR
Column: 2542640.f1.xlsx-Table_S3-Supplementary_Table_3_Full_results_for_Cochran-Armitage_trend_test_for_non-synonymous_and_driver_mutations
Caption: Supplementary Table S1: variants identified in assessed samples: Gene—symbol of a gene the given variant maps or the names of the nearest genes; Func.refGene—location of the variant relative to the gene; census—indication if a given gene is associated with CRC development according to Gene Cancer Census; Chromosome, position—genome coordinates of the variant; REF/ALT—reference/alternative variant sequence; variantsFound—number of samples given variant was found; GT—genotype detected in a given sample (0: reference, 1: alternative); SAF/SAR—number of reads on forward/reverse strand supporting alternative variant; DP/SAF/SAR—number of high quality reads/nonreference reads from the forward strand/nonreference reads from the reverse strands, respectively, at a given position in a given patient; ExAC_XXX—frequency of the alternative variant in XXX population according to the ExAC database; 1000g_all/eur—variant frequency in the 1000 Genomes Project database (total/European); esp6500siv2_all—variant frequency according to National Heart, Lung, and Blood Institute GO Exome Sequencing Project; SIFT/Polyphen2/LRT/FATHMM/RadialSVM “_pred”—prediction of variant impact on protein structure: B—benign, N—neutral, T—tolerated, and D—deleterious; and ICGC_Id—variant ID in the ICGC database (known cancer-related variants). Heterozygous variants are marked orange, homozygous are marked red. Supplementary Table 2: driver genes and criteria for inclusion: TSG—tumor suppressor gene, Oncogene; CHASM—gene included for its composite p value in the CHASM; CHASM-single—gene with single driver mutations, according to CHASM. Supplementary Table 3: full results for Cochran-Armitage trend test for nonsynonymous and driver mutations  Click here for additional data file

Paper: PMC6875414
